Source: Rummagene, which extracts columns of genes from supplementary tables. Genes are given as human symbols even where the study used another organism, and not in the table's order.

Genes (27): ABCG2, ACE, ADH1C, ALOX5, CACNA1S, CYP1A2, CYP2A6, CYP2C19, CYP2C8, CYP2C9, CYP2D6, CYP2E1, CYP2J2, CYP3A4, CYP3A5, CYP4F2, DPYD, DRD2, KCNH2, KCNJ11, NAT2, PTGS2, RYR2, SLC19A1, SLCO1B1, SULT1A1, VDR
Column: 12863_2021_Article_999.nxml--Genes
Caption: Our research results show that rs7767**4**  Significant VIP variants and drug-related information in the Wa populationCYP3A5ACECYP4F2SLC19A1CYP2D6

Genes (5): ACE, CYP2D6, CYP3A5, CYP4F2, SLC19A1
Column: 12863_2021_Article_999.nxml--Gene
Caption: Our research results show that rs7767**4**  Significant VIP variants and drug-related information in the Wa populationCYP3A5ACECYP4F2SLC19A1CYP2D6

Paper: PMC8605568
